Source: Rummagene, which extracts columns of genes from supplementary tables. Genes are given as human symbols even where the study used another organism, and not in the table's order.

Genes (16): C2, CBLIF, CELA3A, CTSL, ENG, ICAM3, IL19, MFAP5, PI3, QPCT, SCARF1, SELE, SIGLEC7, SPON2, SPP1, XG
Column: zjaf002.nxml-Table_2-Unnamed_0

Genes (48): ADGRE2, ALDH3A1, APLP1, BID, BSG, BTN3A2, C2, CBLIF, CD276, CD6, CD70, CELA3A, COL9A1, CRLF1, CTSL, DPP10, EDAR, ENPP7, FGF19, GAL, ICAM3, IL17C, IL19, IL3RA, IL6, KRT19, LGALS4, MEGF10, MEPE, MFAP5, MLN, MZB1, NELL2, NTF3, OMD, OSCAR, PI3, PLAUR, SCARF1, SCGB3A2, SIGLEC7, SLAMF7, SOST, SPON2, SPP1, TFF2, TIMP1, XG
Column: revised_beglarian_et_al_supplementary2_zjaf002.docx-1-Table_S2_Significant_protein_results_from_Figure_1_after_further_adjustment_of_BMI_z-score_in_304_SOLAR_adolescents; revised_beglarian_et_al_supplementary2_zjaf002.docx-4-Table_S5_Significant_protein_results_from_Figure_1_in_the_total_cohort_and_stratified_by_sex

Paper: PMC11909736
